Paper: PMC8159942
Source: Rummagene, which extracts columns of genes from supplementary tables. Genes are given as human symbols even where the study used another organism, and not in the table's order.

Column: 41467_2021_23434_MOESM4_ESM.xlsx-FileS1_pfMCAgenetable_20210318-Unnamed_42
Caption: comprehensive scRNA-seq data set across key stages of the P. falciparum life cycle (Fig. **1**)  Supplementary Data 1
Genes (6): C2, C3, C4A, C5, C6, C7

Column: 41467_2021_23434_MOESM4_ESM.xlsx-FileS1_pfMCAgenetable_20210318-Unnamed_44
Caption: comprehensive scRNA-seq data set across key stages of the P. falciparum life cycle (Fig. **1**)  Supplementary Data 1
Genes (5): C2, C3, C4A, C5, C6
